Paper: PMC5762683 (part 3 of 3)
Source: Rummagene, which extracts columns of genes from supplementary tables. Genes are given as human symbols even where the study used another organism, and not in the table's order.

Column: 41598_2017_Article_18480.nxml--Gene_Symbol
Caption: DEGs involved in a range of functions including cell-cell communication, transport and metabolism (Table **3**)  Fifteen genes selected for qPCR analysisENSG00000148400ENSG00000102934ENSG00000167656ENSG00000004660ENSG00000114737ENSG00000126822ENSG00000126368ENST00000375446ENSG00000168079ENSG00000196411ENSG00000081026ENSG00000019144ENSG00000099864ENSG00000007933ENSG00000197020
Genes (14): MAGI3, NOTCH1, PLLP, EPHB4, PLEKHG3, CAMKK1, ZNF100, PHLDB1, PALM, NR1D1, NINJ1, CISH, LY6D, FMO3

Column: 41598_2017_Article_18480.nxml--Ensembl_Gene_ID
Genes (14): ZNF100, PLEKHG3, CAMKK1, PALM, CISH, SCARA5, EPHB4, LY6D, NR1D1, MAGI3, PHLDB1, PLLP, FMO3, NOTCH1
